Gene lists read by software from the paper's tables and supplementary files (Rummagene). Names were converted to human gene symbols, whatever the organism studied; row order is not kept.

Genes (778): AAAS ACAN ACAT2 ACSL4 ACSL6 ACSS2 ACTL6A ACTR2 ACVR2A ACVR2B ADCY2 ADCYAP1 ADGRL3 ADRA2C AGAP3 AGFG1 AGTPBP1 AK5 AKR1A1 AKT1 AKT1S1 ALDH5A1 ALYREF ANK2 ANKRD11 ANKRD9 ANO5 ANOS1 ANXA11 APBA1 APOE ARAP2 ARCN1 ARFGEF2 ARFGEF3 ARHGAP20 ARHGAP21 ARHGAP26 ARHGAP6 ARHGEF28 ARID5B ARL4C ATAT1 ATF3 ATP10A ATP1B1 ATP2B2 ATP6V1A ATP7A ATRN B4GALT2 B4GALT3 B4GALT6 BACC1 BACE1 BAZ1A BDH1 BDNF BEND7 BGLAP BHLHE41 BICDL1 BLOC1S1 BMP2 BOD1L1 BRD1 BRMS1 BRSK2 BTBD6 BTBD8 C10orf53 C1orf54 C2orf72 CACNA1A CACNA1D CACNA2D3 CACNB2 CALCRL CALN1 CALY CAMK2D CAMK2N1 CAMK2N2 CARHSP1 CASK CASKIN1 CBARP CBLN2 CBX4 CCBE1 CCDC71 CCK CCNY CCZ1 CD164L2 CD81 CDC14B CDCA4 CDH11 CDH12 CDH8 CDK4 CDKN1C CEBPB CELF4 CENPB CENPV CERT1 CES4A CFAP263 CGN CHN2 CHRM2 CHRM3 CHST10 CIAO2A CIB1 CIT CITED4 CKS1B CLASP1 CLDN6 CLEC2L CLIC1 CLMN CLTC CMIP CMTM4 CNOT6 CNTFR CNTN1 CNTN4 CNTNAP3B CNTNAP4 COBL COL12A1 COL19A1 COL9A3 CPEB1 CPEB4 CPLX3 CRACDL CREG2 CRH CRHBP CRYAB CRYGD CSMD1 CSNK2A2 CSPG5 DACT3 DAP DCC DDAH1 DDAH2 DDIT3 DDN DGKH DGKI DHCR7 DHRS2 DIRAS2 DKK2 DLK2 DNAJC12 DNAJC6 DOC2B DONSON DPM1 DRD1 DRP2 DTX1 DUSP6 DUSP7 DUSP8 DVL1 DVL2 DYNC2I2 EEF1A2 EEF1G EEF2 EEIG2 EFS EGLN2 EGR1 EGR3 EGR4 EIF3L EIF4A1 EMP2 EMX1 EOGT EOMES EP300 EPB41L4B EPS15 ERC2 ERG28 ERLIN2 ERV3-1 ETS2 EVL EXT1 FADS6 FAM110A FAM110C FAM135B FAM153A FAM168A FAM169A FAM171A2 FAM199X FAM20B FARP1 FAT2 FBLL1 FBXO41 FDFT1 FEM1B FFAR4 FGF18 FGF2 FGFBP3 FILIP1L FMN1 FMR1 FNDC10 FNDC5 FNIP2 FOS FOXK2 FRMPD2 FTCDNL1 FUT9 G6PD GABBR2 GABRA1 GABRA4 GABRB1 GABRB2 GABRE GABRG2 GALNT1 GALNT9 GATAD1 GCNT4 GDA GDF10 GDF15 GDI1 GFPT1 GHRL GIT1 GJC2 GLS GNA12 GNAS GOLGA3 GOLGB1 GOLT1A GPR158 GPR179 GPRIN3 GRAMD1B GRID2 GRIN2A GRK2 GRK3 GRTP1 GSG1L GUCY1A2 H2BC21 H3-5 H4C11 H4C3 HACD1 HCN1 HCN2 HDAC4 HES5 HES6 HIPK1 HIVEP1 HLA-DPB1 HMBS HMG20B HMGA1 HNRNPA0 HNRNPA1 HNRNPA1L2 HOOK1 HPCAL4 HRH1 HRH3 HRK HS3ST4 HS6ST2 HSD17B10 HSF1 HSPA12A HSPA13 HSPH1 HUWE1 ICAM5 ID2 IDH2 IER5L IL12RB2 IL17D INAFM2 INHBA INO80E INPP5A INSIG1 INSYN1 INSYN2A IPCEF1 IQSEC1 IRF7 IRGQ ISM1 JAK1 JAZF1 JDP2 JOSD2 JPH3 JUND KARS1 KCNB1 KCNC2 KCND1 KCNF1 KCNK1 KCNMA1 KCTD5 KHDRBS3 KIAA1217 KIAA1958 KIF3B KISS1R KLF16 KLHL25 KMT2B KRT31 LANCL1 LASP1NB LGI2 LHFPL2 LIMCH1 LIMD2 LIN7C LMO4 LMTK1 LMTK2 LMTK3 LONRF2 LPCAT2 LRATD2 LRCH2 LRP1B LRRC1 LRRC20 LRRC61 LRRTM3 LUZP2 MACROH2A2 MAD2L2 MAFG MAP3K12 MAP3K5 MAPK1 MAPK4 MAPK7 MAPK9 MAPRE2 MARCKSL1 MARK1 MATN4 MBD2 MBNL2 MBP MC4R MCC MDFI MDK MED27 MEGF8 MET METRNL MFAP2 MGAT4A MGAT4B MICAL2 MLLT11 MMP16 MMP3 MOSMO MPST MROH1 MROH8 MRPL23 MSI1 MSRA MT-ATP8 MT-CYB MT-ND6 MT3 MTCH2 MTFP1 MTFR1 MTURN MVD MVK MXD1 MXRA7 MYCBP2 MYD88 MYH15 MYZAP NACA2 NALCN NANOS1 NAP1L2 NAPB NCAPG NCS1 NDUFA13 NDUFS1 NEBL NECAB2 NEDD4 NEUROD2 NEUROD6 NEUROG2 NFIL3 NHS NIBAN1 NLGN4X NME4 NOP53 NPAS2 NPAS4 NPPC NPTN NR1D2 NR4A1 NR4A3 NRG3 NRGN NRIP1 NRIP3 NRXN1 NRXN3 NTRK2 NUFIP2 OAZ2 OCIAD2 OCRL OLFM3 OSBPL1A OXCT1 P4HA2 PABPC1L2B PABPC3 PACSIN1 PALM2AKAP2 PARP8 PCDH10 PCDH11X PCDH17 PCP4 PCP4L1 PCSK1 PDGFA PDK3 PDXP PER3 PET100 PGM2L1 PHACTR2 PHF21B PHF24 PHLDA1 PHLDA2 PHLDB2 PID1 PITPNM3 PKIA PLCB1 PLEKHH1 PLEKHM2 PLP1 PLP2 PLPPR4 PLXDC1 PLXNC1 PMEPA1 POLD2 PPP1R11 PPP1R1B PPP2R2C PRDM6 PREPL PRICKLE2 PRKACA PRKCE PRKG1 PRKX PRPH PRR14 PRR3 PSD3 PSMA2 PTEN PTGS2 PTPRE PTPRR PTPRT PURA PURB PWWP3B QPRT QSOX2 RAB11FIP1 RAB11FIP3 RAB12 RAB21 RAB3B RAB6B RABGAP1L RADX RALY RANBP9 RAPGEF2 RAPGEF5 RASAL1 RASD2 RASGEF1A RASGRF1 RASGRF2 RASSF8 RBM3 RBP4 RCAN2 RELN REPS2 RFNG RFXANK RGS4 RHCE RHNO1 RHOQ RILPL1 RIMS1 RIMS4 RNF138 RNF157 RNF19B RNF215 RNF217 RPH3A RPL13A RPL17 RPL21 RPL23A RPL26 RPL27A RPL3 RPL31 RPL34 RPL35 RPL35A RPL36 RPL36A RPL37A RPL39 RPL4 RPL41 RPL7 RPLP2 RPS10 RPS15 RPS15A RPS17 RPS18 RPS19 RPS2 RPS27 RPS28 RPS29 RPS6 RPS9 SAMD1 SAMD12 SCG2 SCN2A SCN3A SDR39U1 SEL1L SEMA5A SEMA6D SERINC2 SERTM1 SESN2 SF3A2 SGIP1 SGPP1 SGSH SGSM1 SH2B2 SHANK3 SHC2 SHC3 SHISA8 SHISA9 SHPK SIGIRR SIK3 SIPA1L2 SIPA1L3 SIRPA SKAP2 SLC17A7 SLC17A8 SLC1A1 SLC1A2 SLC24A3 SLC25A6 SLC26A11 SLC26A7 SLC2A13 SLC2A3 SLC35A4 SLC35B2 SLC4A10 SLC5A3 SLC6A1 SLC6A17 SLC6A8 SLC7A1 SLC7A14 SLC7A8 SLC8A1 SLIT3 SLITRK5 SLK SMARCA1 SMARCB1 SMC4 SMIM13 SNAP91 SNIP1 SNRPE SNRPG SNX12 SORBS3 SORCS3 SOS1 SPARCL1 SPG21 SPOCK2 SPRY2 SPRY4 SRCIN1 SRPRA SRSF1 SRSF3 SSPN ST3GAL1 ST8SIA5 STK11 STK24 STK32C STK39 STXBP5 STXBP5L SUCO SYN2 SYNDIG1 SYNE1 SYNE2 SYNJ1 SYP SYT11 SYT13 SYT2 SYT4 SYT7 TACC1 TADA2B TAPT1 TAX1BP3 TBL1X TDO2 TEAD2 TENM1 TGOLN2 THAP1 THEM6 THOC6 THRB TIMP3 TJP1 TLCD3B TMEM130 TMEM132B TMEM132E TMEM158 TMEM45A TMEM65 TMEM97 TMEM98 TMPRSS13 TNFSF9 TOB2 TPPP TPRG1L TPRN TRAM1L1 TRHDE TRIB2 TRIM23 TRIM73 TRNP1 TSHZ1 TSPYL2 TSPYL4 TTC39B TTL TTN TUB TUBA4A TUBB UBE2L6 UBE2M UBE2QL1 UCP2 UHRF1 UNC13A UPF1 USF1 USP14 USP43 USP7 UST VEGFB VGF VKORC1L1 VWA5A VWC2L WASF3 WDR7 WNT4 WTIP WWP1 XKR6 YBX1 YPEL2 ZBTB16 ZBTB4 ZBTB7A ZCCHC2 ZDBF2 ZER1 ZFPM1 ZNF3 ZNF300 ZNF365 ZNF385B ZNF414 ZNF441 ZNF467 ZNF483 ZNF704 ZNF787 ZNF853 ZNRF2 ZYG11B
Column: EMS216068-supplement-Data_S2_.xlsx-DLN_DEGs-DLN_DEG

Paper: PMC7619264
